Paper: PMC7189239
Source: Rummagene, which extracts columns of genes from supplementary tables. Genes are given as human symbols even where the study used another organism, and not in the table's order.

Column: 41598_2020_Article_64301.nxml--Unnamed_0
Genes (8): ADAMTS9, ARMS2, C3, CETP, CFH, GC, TEAD1, TG
